Paper: PMC12624031
Gene lists read by software from the paper's tables and supplementary files (Rummagene). Names were converted to human gene symbols, whatever the organism studied; row order is not kept.

Column: 41420_2025_Article_2819.nxml-Table_1-Antibody_name
Genes (5): MMP3 MMP13 TNF CDKN2A DEPTOR

Column: 41420_2025_2819_MOESM1_ESM.docx-0-Gene
Genes (8): TP53 CDKN2A MAP1LC3A ACAN MMP3 TNF MAP1LC3B MMP13

Column: 41420_2025_2819_MOESM1_ESM.docx-1-Antibody_Name
Genes (9): TNF MMP3 TP53 GAPDH ACAN DEPTOR MAP1LC3A MMP13 CDKN2A
